Paper: PMC5769674
Source: Rummagene, which extracts columns of genes from supplementary tables. Genes are given as human symbols even where the study used another organism, and not in the table's order.

Column: koni-07-03-1395127.nxml--Target_Antigen
Caption: oncology therapeutics, with over 65 agents in early and late stage clinical trials (see **Table 2**)  ADCs in clinical development in Phase I/II, II or III (U.S. National Institutes of Health. Clinical trials. at https://clinicaltrials.gov)Folate Receptor-alpha (FRαTROP2DLL3EGFRvIIICD33ENPP3MesonthelinCD19HER2Glycoprotein NMBGuanylyl cyclase CCEACAM5NaPi2bCD56CD37CD22CD79bPSMACA6MesothelinTIM1AXLCD138CD74Tissue factor (CD142)HER3+
Genes (16): SLC34A2, FOLH1, CD37, TACSTD2, SDC1, CD33, CA6, ERBB2, AXL, CD74, ENPP3, DLL3, CD22, NCAM1, CEACAM5, CD19
